Gene lists read by software from the paper's tables and supplementary files (Rummagene). Names were converted to human gene symbols, whatever the organism studied; row order is not kept.

Genes (14): ADH1B, ATP1A2, CEBPA, ERCC6, GAS1, KCNE3, LYNX1, LYNX1-SLURP2, NR1D2, P2RX6, PPP1R3C, PTGFR, RAP2C, RUNX1T1
Column: pone.0260119.s006.xlsx-jVenn_lists-2groupsDOWN-KEY; pone.0260119.s006.xlsx-jVenn_lists-2groupsDOWN-Unnamed_2; pone.0260119.s006.xlsx-jVenn_lists-2groupsDOWN-Unnamed_4
Caption: (S5 Dataset). Only one down-regulated DEG, PER3, was shared between the same labour groups (**S6 Dataset**)  Lists of shared and unique down-regulated FC≥1.5 DEGs (relative to TNL) for all labour classifications of interest.(XLSX)  Click here for additional data file

Genes (53): ABCA9, ACSM5, ADRA2B, ADRB2, ANKRD33B, APLNR, ARL4D, AXIN2, C6orf141, CAMKK1, CCN5, CD36, CIART, CRTAC1, CTTNBP2, DHRS9, FABP4, FBXL22, FCER1A, FLRT2, FRMD7, GBP4, GDF7, GREB1L, HLF, HMCN2, JUP, KLHL4, LCNL1, MEGF6, MYCN, NPY1R, NUDT6, OLFML1, OSR2, P2RY1, PARM1, PCDH18, PLEKHA6, PLEKHH2, PRND, QPRT, RNF125, SCN4B, SCN7A, SLC40A1, SLURP2, STOX2, TENT5A, TRIM2, ZBTB16, ZNF503, ZNRF3
Column: pone.0260119.s006.xlsx-jVenn_lists-1groupDOWN-KEY; pone.0260119.s006.xlsx-jVenn_lists-1groupDOWN-Unnamed_4

Genes (54): ABCA9, ACSM5, ADRA2B, ADRB2, ANKRD33B, APLNR, ARL4D, AXIN2, C6orf141, CAMKK1, CCN5, CD36, CIART, CRTAC1, CTTNBP2, CYP2B6, DHRS9, FABP4, FBXL22, FCER1A, FLRT2, FRMD7, GBP4, GDF7, GREB1L, HLF, HMCN2, JUP, KLHL4, LCNL1, MEGF6, MYCN, NPY1R, NUDT6, OLFML1, OSR2, P2RY1, PARM1, PCDH18, PLEKHA6, PLEKHH2, PRND, QPRT, RNF125, SCN4B, SCN7A, SLC40A1, SLURP2, STOX2, TENT5A, TRIM2, ZBTB16, ZNF503, ZNRF3
Column: pone.0260119.s006.xlsx-jVenn_lists-1groupDOWN-Unnamed_2

Genes (36): ABCA9, ACSM5, ADRA2B, ADRB2, ANKRD33B, APLNR, ARL4D, AXIN2, C6orf141, CCN5, CD36, CRTAC1, CTTNBP2, DHRS9, FABP4, FLRT2, GBP4, GREB1L, HMCN2, JUP, KLHL4, MEGF6, MYCN, NPY1R, OLFML1, PARM1, PLEKHA6, RNF125, SCN4B, SCN7A, SLC40A1, SLURP2, STOX2, TENT5A, ZBTB16, ZNF503
Column: pone.0260119.s006.xlsx-jVenn_OriginalListsDOWN-TEsL_Down

Genes (17): CAMKK1, CIART, FBXL22, FCER1A, FRMD7, GDF7, HLF, LCNL1, NUDT6, OSR2, P2RY1, PCDH18, PLEKHH2, PRND, QPRT, TRIM2, ZNRF3
Column: pone.0260119.s006.xlsx-jVenn_OriginalListsDOWN-ROM_Down

Genes (11): ADH1B, ATP1A2, CEBPA, ERCC6, GAS1, KCNE3, NR1D2, P2RX6, PPP1R3C, RAP2C, RUNX1T1
Column: pone.0260119.s006.xlsx-jVenn_OriginalListsDOWN-TEsL_Down_ROM_Down

Genes (22): ADGRE2, APOBEC3A, AREG, BCL2A1, BMAL1, CCN4, CD300E, CHI3L2, CXCL5, F3, GK, IGLL5, IL1B, IL1R2, LIF, LILRA5, MT1A, MT2A, NAMPT, PTX3, SLC11A1, SPHK1
Column: pone.0260119.s001.xlsx-TEaLvTNLupDEG-List_of_Up-Regulated_DEGs_in_TEaL_Relative_to_TNL_after_TPM_1_5_Median_Fold_Filtering; pone.0260119.s001.xlsx-TEaLvTNLupDEG-Unnamed_10
Caption: DESeq2 (version 1.6.3) [26]; expression values presented in transcripts per million (TPM) units at **S1**  Lists of up- and down-regulated FC≥1.5 DEGs for TEaL vs TNL and TEsL vs TNL comparisons.(XLSX)  Click here for additional data file

Genes (186): ABL2, ACKR3, ADAMTS4, ADAMTS9, ADGRE2, ANGPTL4, APOBEC3A, AQP9, AREG, ARID5A, ARL4C, BAMBI, BATF3, BCL2A1, BCL3, BMP2, C11orf96, C1orf162, C2CD3, C5AR1, CCDC71L, CCL2, CCN2, CCN4, CD300E, CD300LB, CD93, CEBPB, CEMIP2, CEP78, CHSY1, CLCF1, CLEC4E, CREM, CSF3, CSRNP1, CXCL1, CXCL2, CXCL8, CYTIP, DLC1, DNAJA4, DUSP5, ELL2, ENC1, ETS2, FAM124A, FAS, FCGR2A, FNDC4, FOSL1, FOSL2, FPR1, FPR2, GADD45A, GK, GLIS3, GPR176, GPR183, GPR84, GPRC5A, GRHL1, HAS3, HBEGF, HIF1A, HIVEP2, HK2, HRH2, HSPA6, IER3, IL1B, IL1RN, IL20, IL36R, IL6, INHBA, INS, ITPKC, ITPRIP, KLF6, KRT16, KRT34, LAMP3, LIF, LILRA5, LILRB2, LMCD1, LRG1, LYZ, MAFF, MAP2K3, MAP3K8, MEFV, MFSD2A, MSC, MT1A, MT1M, MT1X, MT2A, MTHFD2, MYC, MYH1, MYH2, MYH3, MYO1G, NAMPT, NEDD9, NLRC4, NNMT, NOCT, NOP16, NPPB, NR4A3, OSCAR, OSM, PENK, PFKFB3, PIM1, PLAGL2, PLAUR, PLK3, PNP, POPDC2, PRDM1, PTGES, PTGS2, PTPN1, PTPN22, PTX3, RCAN1, RGS16, RGS4, RNASE2, RND1, RND3, RNF122, RNF149, RTL3, RUNX1, S100A9, SBNO2, SDS, SERPINA1, SERPINB8, SERPINE1, SERPINE2, SIGLEC10, SIGLEC12, SIGLEC7, SIGLEC9, SLA, SLC11A1, SLC16A10, SLC16A6, SLC19A2, SLC20A1, SLC2A3, SLC39A14, SLC7A5, SNAI1, SPHK1, SPRED3, SRGN, STEAP1, STX11, SYN1, SYTL3, TEAD4, THBD, THBS1, THEMIS2, TLNRD1, TNFAIP6, TNFRSF11B, TNFRSF12A, TNNT2, TREM1, TRIB1, UBASH3B, UGCG, UPP1, USP54, VMP1, XIRP1, YRDC, ZNF185
Column: pone.0260119.s001.xlsx-TNLvsTEsLupDEG-List_of_Up-Regulated_DEGs_in_TEsL_Relative_to_TNL_after_TPM_1_5_Median_Fold_Filtering; pone.0260119.s001.xlsx-TNLvsTEsLupDEG-Unnamed_10

Genes (54): ABCA9, ACSM5, ADH1B, ADRA2B, ADRB2, ANKRD33B, APLNR, ARL4D, ATP1A2, AXIN2, C6orf141, CCN5, CD36, CEBPA, CRTAC1, CTTNBP2, DBP, DHRS9, ERCC6, FABP4, FLRT2, GAS1, GBP4, GREB1L, HMCN2, JUP, KCNE3, KLHL4, LYNX1, LYNX1-SLURP2, MEGF6, MYCN, NPY1R, NR1D2, OLFML1, P2RX6, PARM1, PER3, PLEKHA6, PPL, PPP1R3C, PTGFR, RAP2C, RNF125, RUNX1T1, SCN4B, SCN7A, SLC40A1, SLURP2, STOX2, TEF, TENT5A, ZBTB16, ZNF503
Column: pone.0260119.s001.xlsx-TNLvsTEsLdownDEG-List_of_Down-Regulated_DEGs_in_TEsL_Relative_to_TNL_after_TPM_1_5_Median_Fold_Filtering

Genes (52): ABCA9, ACSM5, ADH1B, ADRA2B, ADRB2, ANKRD33B, APLNR, ARL4D, ATP1A2, AXIN2, C6orf141, CCN5, CD36, CEBPA, CRTAC1, CTTNBP2, DBP, DHRS9, ERCC6, FABP4, FLRT2, GAS1, GBP4, GREB1L, HMCN2, JUP, KCNE3, KLHL4, LYNX1, MEGF6, MYCN, NPY1R, NR1D2, OLFML1, P2RX6, PARM1, PER3, PLEKHA6, PPL, PPP1R3C, PTGFR, RAP2C, RNF125, RUNX1T1, SCN4B, SCN7A, SLC40A1, STOX2, TEF, TENT5A, ZBTB16, ZNF503
Column: pone.0260119.s001.xlsx-TNLvsTEsLdownDEG-Unnamed_10

Genes (13): ADGRE2, APOBEC3A, BCL2A1, CCN4, CD300E, F3, GK, HBEGF, IL1B, MT1A, MT2A, PTX3, SLC11A1
Column: pone.0260119.s005.xlsx-jVenn_lists-3groupsUP-KEY
Caption: up-regulated DEGs were shared between all labour classifications; namely AREG, LIF, LILRA5 and NAMPT (**S5 Dataset**)  Lists of shared and unique up-regulated FC≥1.5 DEGs (relative to TNL) for all labour classifications of interest.(XLSX)  Click here for additional data file

Genes (14): ADGRE2, APOBEC3A, BCL2A1, CCN4, CD300E, F3, GK, HBEGF, IL1B, MT1A, MT2A, PTX3, SLC11A1, SPHK1
Column: pone.0260119.s005.xlsx-jVenn_lists-3groupsUP-Unnamed_2; pone.0260119.s005.xlsx-jVenn_lists-3groupsUP-Unnamed_4

Genes (150): ABL2, ADAMTS4, ADAMTS9, ANGPTL4, AQP9, ARID5A, ARL4C, BAMBI, BATF3, BCL3, BMP2, C11orf96, C1orf162, C5AR1, CCDC71L, CCL2, CD300LB, CD93, CEBPB, CEMIP2, CHSY1, CLCF1, CLEC4E, CREM, CSF3, CSRNP1, CXCL1, CXCL2, CXCL5, CXCL8, CYTIP, DLC1, DNAJA4, DUSP5, ELL2, ENC1, ETS2, FAM124A, FAS, FCGR2A, FNDC4, FOSL1, FOSL2, FPR1, FPR2, GADD45A, GPR176, GPR183, GPR84, GPRC5A, GRHL1, HAS3, HIF1A, HIVEP2, HK2, HRH2, HSPA6, IER3, IGLL5, IL1R2, IL1RN, IL20, IL36R, IL6, INHBA, ITPKC, ITPRIP, KLF6, KRT34, LILRB2, LMCD1, LRG1, MAFF, MAP2K3, MAP3K8, MEFV, MFSD2A, MSC, MT1M, MT1X, MTHFD2, MYC, MYO1G, NEDD9, NLRC4, NNMT, NOCT, NOP16, NPPB, NR4A3, OSCAR, OSM, PENK, PFKFB3, PIM1, PLAGL2, PLAUR, PLK3, PNP, PRDM1, PTGES, PTPN1, RCAN1, RGS16, RNASE2, RND1, RND3, RNF122, RNF149, RTL3, RUNX1, S100A9, SBNO2, SDS, SERPINA1, SERPINB8, SERPINE1, SERPINE2, SIGLEC10, SIGLEC12, SIGLEC9, SLA, SLC16A10, SLC16A6, SLC19A2, SLC20A1, SLC2A3, SLC39A14, SLC7A5, SNAI1, SPRED3, SRGN, STEAP1, STX11, SYN1, SYTL3, TEAD4, THBD, THBS1, THEMIS2, TLNRD1, TNFRSF11B, TNFRSF12A, TREM1, TRIB1, UBASH3B, UGCG, UPP1, VMP1, XIRP1
Column: pone.0260119.s005.xlsx-jVenn_lists-2groupsUP-KEY; pone.0260119.s005.xlsx-jVenn_lists-2groupsUP-Unnamed_2; pone.0260119.s005.xlsx-jVenn_lists-2groupsUP-Unnamed_4

Genes (226): ACKR1, ACKR2, ACKR3, ACSL1, ACSL4, ADAM8, ADGRE1, ADM, AEN, ANKRD1, ANPEP, APOBR, ARID5B, ASRGL1, B4GALT1, BATF, BMAL1, C19orf38, C2CD3, C6orf132, CASP4, CASS4, CCL11, CCL23, CCL7, CCN2, CCNA1, CCR1, CCRL2, CD274, CD300A, CD300C, CD300LF, CD44, CDCP1, CEACAM3, CEBPD, CEP78, CHI3L2, CISH, CLEC5A, CLEC7A, COXFA4L3, CPEB4, CRY1, CSRP2, CSTA, CTSL, CXCL16, CXCL3, DCUN1D3, DDX21, DIO2, DSE, DUSP14, DUSP2, ELL, F2RL3, FAM20C, FAM47E-STBD1, FCAR, FCN1, FGR, FJX1, FLVCR2, FMNL1, FNIP2, FSTL3, G0S2, GCA, GCH1, GFPT2, GLIS3, GLUL, GNA15, GPR4, GTPBP4, HAS2, HIVEP3, HK3, HPSE, HRH1, HSH2D, HSPA1B, HSPH1, HTRA4, ICAM1, IFI30, IL12A, IL18R1, IL24, IL33R, INS, IQCJ-SCHIP1, IRAK2, ISG20, ITGAX, JAK3, JCHAIN, KDM6B, KLF5, KRT16, KYNU, LACTB, LAMP3, LAPTM5, LCP1, LILRA2, LILRA6, LILRB3, LIMK2, LMNB1, LRRC32, LYPD5, LYZ, MAP3K7CL, MAPK13, MCEMP1, MCL1, METRNL, METTL1, MLKL, MMP1, MNDA, MXD1, MYH1, MYH2, MYH3, NCF2, NCOA7, NFATC1, NFKB2, NFKBIA, NFKBIZ, NOD2, NPC1, PHLDA1, PHLDB2, PI3, PIK3R2, PIK3R3, PIK3R5, PIM3, PLA2G7, POPDC2, PPP1R15A, PTGIR, PTGS2, PTPN22, PTPRE, PUM3, RAB20, RAB27A, RASGEF1B, RASSF5, RASSF8, RBKS, RDH10, RELT, RFX2, RGS4, RUBCNL, S100A12, S100A8, SACK1G, SAMD4A, SAMSN1, SCHIP1, SELE, SELL, SERPINB10, SERPINB2, SERPINB9, SH2B2, SH3RF1, SHROOM3, SIGLEC7, SIPA1L2, SLC20A2, SLC22A4, SLC25A19, SLC35F2, SLC43A2, SLC7A1, SLCO4A1, SMAD7, SOCS3, SOD2, SOX4, SPRY4, STBD1, STK38L, SUSD6, TBC1D2, TFPI2, TGFB2, TGIF1, TIFA, TIMP1, TLR2, TMOD1, TNFAIP2, TNFAIP3, TNFAIP6, TNFRSF10D, TNFRSF1B, TNNT2, UAP1, UCK2, USP2, USP54, VCAN, VDR, VNN2, WDR43, WNT2, WTAP, YRDC, ZBTB21, ZC3H12A, ZDHHC9, ZFAND5, ZNF185, ZNF267, ZNF670, ZNF697
Column: pone.0260119.s005.xlsx-jVenn_lists-1groupUP-KEY; pone.0260119.s005.xlsx-jVenn_lists-1groupUP-Unnamed_2

Genes (224): ACKR1, ACKR2, ACKR3, ACSL1, ACSL4, ADAM8, ADGRE1, ADM, AEN, ANKRD1, ANPEP, APOBR, ARID5B, ASRGL1, B4GALT1, BATF, BMAL1, C19orf38, C2CD3, C6orf132, CASP4, CASS4, CCL11, CCL23, CCL7, CCN2, CCNA1, CCR1, CCRL2, CD274, CD300A, CD300C, CD300LF, CD44, CDCP1, CEACAM3, CEBPD, CEP78, CHI3L2, CISH, CLEC5A, CLEC7A, COXFA4L3, CPEB4, CRY1, CSRP2, CSTA, CTSL, CXCL16, CXCL3, DCUN1D3, DDX21, DIO2, DSE, DUSP14, DUSP2, ELL, F2RL3, FAM20C, FAM47E-STBD1, FCAR, FCN1, FGR, FJX1, FLVCR2, FMNL1, FNIP2, FSTL3, G0S2, GCA, GCH1, GFPT2, GLIS3, GLUL, GNA15, GPR4, GTPBP4, HAS2, HIVEP3, HK3, HPSE, HRH1, HSH2D, HSPA1B, HSPH1, HTRA4, ICAM1, IFI30, IL12A, IL18R1, IL24, IL33R, INS, IQCJ-SCHIP1, IRAK2, ISG20, ITGAX, JAK3, JCHAIN, KDM6B, KLF5, KRT16, KYNU, LACTB, LAMP3, LAPTM5, LCP1, LILRA2, LILRA6, LILRB3, LIMK2, LMNB1, LRRC32, LYPD5, LYZ, MAP3K7CL, MAPK13, MCEMP1, MCL1, METRNL, METTL1, MLKL, MMP1, MNDA, MXD1, MYH1, MYH2, MYH3, NCF2, NCOA7, NFATC1, NFKB2, NFKBIA, NFKBIZ, NOD2, NPC1, PHLDA1, PHLDB2, PI3, PIK3R3, PIK3R5, PIM3, PLA2G7, POPDC2, PPP1R15A, PTGIR, PTGS2, PTPN22, PTPRE, PUM3, RAB20, RAB27A, RASGEF1B, RASSF5, RASSF8, RBKS, RDH10, RELT, RFX2, RGS4, RUBCNL, S100A12, S100A8, SACK1G, SAMD4A, SAMSN1, SCHIP1, SELE, SELL, SERPINB10, SERPINB2, SERPINB9, SH2B2, SH3RF1, SHROOM3, SIGLEC7, SIPA1L2, SLC20A2, SLC22A4, SLC25A19, SLC35F2, SLC43A2, SLC7A1, SLCO4A1, SMAD7, SOCS3, SOX4, SPRY4, STBD1, STK38L, SUSD6, TBC1D2, TFPI2, TGFB2, TGIF1, TIFA, TIMP1, TLR2, TMOD1, TNFAIP2, TNFAIP3, TNFAIP6, TNFRSF10D, TNFRSF1B, TNNT2, UAP1, UCK2, USP2, USP54, VCAN, VDR, VNN2, WDR43, WNT2, WTAP, YRDC, ZBTB21, ZC3H12A, ZDHHC9, ZFAND5, ZNF185, ZNF267, ZNF670, ZNF697
Column: pone.0260119.s005.xlsx-jVenn_lists-1groupUP-Unnamed_4

Genes (22): ACKR3, C2CD3, CCN2, CEP78, GLIS3, INS, KRT16, LAMP3, LYZ, MYH1, MYH2, MYH3, POPDC2, PTGS2, PTPN22, RGS4, SIGLEC7, TNFAIP6, TNNT2, USP54, YRDC, ZNF185
Column: pone.0260119.s005.xlsx-jVenn_OriginalListsUP-TEsL_Up

Genes (199): ACKR1, ACKR2, ACSL1, ACSL4, ADAM8, ADGRE1, ADM, AEN, ANKRD1, ANPEP, APOBR, ARID5B, ASRGL1, B4GALT1, BATF, C19orf38, C6orf132, CASP4, CASS4, CCL11, CCL23, CCL7, CCNA1, CCR1, CCRL2, CD274, CD300A, CD300C, CD300LF, CD44, CDCP1, CEACAM3, CEBPD, CISH, CLEC5A, CLEC7A, COXFA4L3, CPEB4, CRY1, CSRP2, CSTA, CTSL, CXCL16, CXCL3, DCUN1D3, DDX21, DIO2, DSE, DUSP14, DUSP2, ELL, F2RL3, FAM20C, FAM47E-STBD1, FCAR, FCN1, FGR, FJX1, FLVCR2, FMNL1, FNIP2, FSTL3, G0S2, GCA, GCH1, GFPT2, GLUL, GNA15, GPR4, GTPBP4, HAS2, HIVEP3, HK3, HPSE, HRH1, HSH2D, HSPA1B, HSPH1, HTRA4, ICAM1, IFI30, IL12A, IL18R1, IL24, IL33R, IQCJ-SCHIP1, IRAK2, ISG20, ITGAX, JAK3, KDM6B, KLF5, KYNU, LACTB, LAPTM5, LCP1, LILRA2, LILRA6, LILRB3, LIMK2, LMNB1, LRRC32, LYPD5, MAP3K7CL, MAPK13, MCEMP1, MCL1, METRNL, METTL1, MLKL, MMP1, MNDA, MXD1, NCF2, NCOA7, NFATC1, NFKB2, NFKBIA, NFKBIZ, NOD2, NPC1, PHLDA1, PHLDB2, PI3, PIK3R3, PIK3R5, PIM3, PLA2G7, PPP1R15A, PTGIR, PTPRE, PUM3, RAB20, RAB27A, RASGEF1B, RASSF5, RASSF8, RBKS, RDH10, RELT, RFX2, RUBCNL, S100A12, S100A8, SACK1G, SAMD4A, SAMSN1, SCHIP1, SELE, SELL, SERPINB10, SERPINB2, SERPINB9, SH2B2, SH3RF1, SHROOM3, SIPA1L2, SLC20A2, SLC22A4, SLC25A19, SLC35F2, SLC43A2, SLC7A1, SLCO4A1, SMAD7, SOCS3, SOX4, SPRY4, STBD1, STK38L, SUSD6, TBC1D2, TFPI2, TGFB2, TGIF1, TIFA, TIMP1, TLR2, TMOD1, TNFAIP2, TNFAIP3, TNFRSF10D, TNFRSF1B, UAP1, UCK2, USP2, VCAN, VDR, VNN2, WDR43, WNT2, WTAP, ZBTB21, ZC3H12A, ZDHHC9, ZFAND5, ZNF267, ZNF670, ZNF697
Column: pone.0260119.s005.xlsx-jVenn_OriginalListsUP-ROM_Up

Genes (147): ABL2, ADAMTS4, ADAMTS9, ANGPTL4, AQP9, ARID5A, ARL4C, BAMBI, BATF3, BCL3, BMP2, C11orf96, C1orf162, C5AR1, CCDC71L, CCL2, CD300LB, CD93, CEBPB, CEMIP2, CHSY1, CLCF1, CLEC4E, CREM, CSF3, CSRNP1, CXCL1, CXCL2, CXCL8, CYTIP, DLC1, DNAJA4, DUSP5, ELL2, ENC1, ETS2, FAM124A, FAS, FCGR2A, FNDC4, FOSL1, FOSL2, FPR1, FPR2, GADD45A, GPR176, GPR183, GPR84, GPRC5A, GRHL1, HAS3, HIF1A, HIVEP2, HK2, HRH2, HSPA6, IER3, IL1RN, IL20, IL36R, IL6, INHBA, ITPKC, ITPRIP, KLF6, KRT34, LILRB2, LMCD1, LRG1, MAFF, MAP2K3, MAP3K8, MEFV, MFSD2A, MSC, MT1M, MT1X, MTHFD2, MYC, MYO1G, NEDD9, NLRC4, NNMT, NOCT, NOP16, NPPB, NR4A3, OSCAR, OSM, PENK, PFKFB3, PIM1, PLAGL2, PLAUR, PLK3, PNP, PRDM1, PTGES, PTPN1, RCAN1, RGS16, RNASE2, RND1, RND3, RNF122, RNF149, RTL3, RUNX1, S100A9, SBNO2, SDS, SERPINA1, SERPINB8, SERPINE1, SERPINE2, SIGLEC10, SIGLEC12, SIGLEC9, SLA, SLC16A10, SLC16A6, SLC19A2, SLC20A1, SLC2A3, SLC39A14, SLC7A5, SNAI1, SPRED3, SRGN, STEAP1, STX11, SYN1, SYTL3, TEAD4, THBD, THBS1, THEMIS2, TLNRD1, TNFRSF11B, TNFRSF12A, TREM1, TRIB1, UBASH3B, UGCG, UPP1, VMP1, XIRP1
Column: pone.0260119.s005.xlsx-jVenn_OriginalListsUP-TEsL_Up_ROM_Up

Genes (12): ADGRE2, APOBEC3A, BCL2A1, CCN4, CD300E, GK, IL1B, MT1A, MT2A, PTX3, SLC11A1, SPHK1
Column: pone.0260119.s005.xlsx-jVenn_OriginalListsUP-TEaL_Up_TEsL_Up_ROM_Up

Genes (8): AREG, F3, HBEGF, IGLL5, JCHAIN, LIF, LILRA5, NAMPT
Column: pone.0260119.s002.xlsx-TNLvsTL-ROM_upDEG-List_of_Up-Regulated_DEGs_in_TL-ROM_Relative_to_TNL_after_TPM_1_5_Median_Fold_Filtering; pone.0260119.s002.xlsx-TNLvsTL-ROM_upDEG-Unnamed_10
Caption: 1.6.3 [26]; expression values presented in transcripts per million (TPM) units at S1 and **S2**  Lists of up- and down-regulated FC≥1.5 DEGs for TL-ROM vs TNL and TL+ROM vs TNL comparisons.(XLSX)  Click here for additional data file

Genes (6): DBP, LYNX1, LYNX1-SLURP2, PER3, PPL, PTGFR
Column: pone.0260119.s002.xlsx-TNLvsTL-ROM_downDEG-List_of_Down-Regulated_DEGs_in_TL-ROM_Relative_to_TNL_after_TPM_1_5_Median_Fold_Filtering

Genes (5): DBP, LYNX1, PER3, PPL, PTGFR
Column: pone.0260119.s002.xlsx-TNLvsTL-ROM_downDEG-Unnamed_10

Genes (366): ABL2, ACKR1, ACKR2, ACSL1, ACSL4, ADAM8, ADAMTS4, ADAMTS9, ADGRE1, ADGRE2, ADM, AEN, ANGPTL4, ANKRD1, ANPEP, APOBEC3A, APOBR, AQP9, AREG, ARID5A, ARID5B, ARL4C, ASRGL1, B4GALT1, BAMBI, BATF, BATF3, BCL2A1, BCL3, BMP2, C11orf96, C19orf38, C1orf162, C5AR1, C6orf132, CASP4, CASS4, CCDC71L, CCL11, CCL2, CCL23, CCL7, CCN4, CCNA1, CCR1, CCRL2, CD274, CD300A, CD300C, CD300E, CD300LB, CD300LF, CD44, CD93, CDCP1, CEACAM3, CEBPB, CEBPD, CEMIP2, CHSY1, CISH, CLCF1, CLEC4E, CLEC5A, CLEC7A, COXFA4L3, CPEB4, CREM, CRY1, CSF3, CSRNP1, CSRP2, CSTA, CTSL, CXCL1, CXCL16, CXCL2, CXCL3, CXCL5, CXCL8, CYTIP, DCUN1D3, DDX21, DIO2, DLC1, DNAJA4, DSE, DUSP14, DUSP2, DUSP5, ELL, ELL2, ENC1, ETS2, F2RL3, F3, FAM124A, FAM20C, FAM47E-STBD1, FAS, FCAR, FCGR2A, FCN1, FGR, FJX1, FLVCR2, FMNL1, FNDC4, FNIP2, FOSL1, FOSL2, FPR1, FPR2, FSTL3, G0S2, GADD45A, GCA, GCH1, GFPT2, GK, GLUL, GNA15, GPR176, GPR183, GPR4, GPR84, GPRC5A, GRHL1, GTPBP4, HAS2, HAS3, HBEGF, HIF1A, HIVEP2, HIVEP3, HK2, HK3, HPSE, HRH1, HRH2, HSH2D, HSPA1B, HSPA6, HSPH1, HTRA4, ICAM1, IER3, IFI30, IL12A, IL18R1, IL1B, IL1R2, IL1RN, IL20, IL24, IL33R, IL36R, IL6, INHBA, IQCJ-SCHIP1, IRAK2, ISG20, ITGAX, ITPKC, ITPRIP, JAK3, KDM6B, KLF5, KLF6, KRT34, KYNU, LACTB, LAPTM5, LCP1, LIF, LILRA2, LILRA5, LILRA6, LILRB2, LILRB3, LIMK2, LMCD1, LMNB1, LRG1, LRRC32, LYPD5, MAFF, MAP2K3, MAP3K7CL, MAP3K8, MAPK13, MCEMP1, MCL1, MEFV, METRNL, METTL1, MFSD2A, MLKL, MMP1, MNDA, MSC, MT1A, MT1M, MT1X, MT2A, MTHFD2, MXD1, MYC, MYO1G, NAMPT, NCF2, NCOA7, NEDD9, NFATC1, NFKB2, NFKBIA, NFKBIZ, NLRC4, NNMT, NOCT, NOD2, NOP16, NPC1, NPPB, NR4A3, OSCAR, OSM, PENK, PFKFB3, PHLDA1, PHLDB2, PI3, PIK3R3, PIK3R5, PIM1, PIM3, PLA2G7, PLAGL2, PLAUR, PLK3, PNP, PPP1R15A, PRDM1, PTGES, PTGIR, PTPN1, PTPRE, PTX3, PUM3, RAB20, RAB27A, RASGEF1B, RASSF5, RASSF8, RBKS, RCAN1, RDH10, RELT, RFX2, RGS16, RNASE2, RND1, RND3, RNF122, RNF149, RTL3, RUBCNL, RUNX1, S100A12, S100A8, S100A9, SACK1G, SAMD4A, SAMSN1, SBNO2, SCHIP1, SDS, SELE, SELL, SERPINA1, SERPINB10, SERPINB2, SERPINB8, SERPINB9, SERPINE1, SERPINE2, SH2B2, SH3RF1, SHROOM3, SIGLEC10, SIGLEC12, SIGLEC9, SIPA1L2, SLA, SLC11A1, SLC16A10, SLC16A6, SLC19A2, SLC20A1, SLC20A2, SLC22A4, SLC25A19, SLC2A3, SLC35F2, SLC39A14, SLC43A2, SLC7A1, SLC7A5, SLCO4A1, SMAD7, SNAI1, SOCS3, SOX4, SPHK1, SPRED3, SPRY4, SRGN, STBD1, STEAP1, STK38L, STX11, SUSD6, SYN1, SYTL3, TBC1D2, TEAD4, TFPI2, TGFB2, TGIF1, THBD, THBS1, THEMIS2, TIFA, TIMP1, TLNRD1, TLR2, TMOD1, TNFAIP2, TNFAIP3, TNFRSF10D, TNFRSF11B, TNFRSF12A, TNFRSF1B, TREM1, TRIB1, UAP1, UBASH3B, UCK2, UGCG, UPP1, USP2, VCAN, VDR, VMP1, VNN2, WDR43, WNT2, WTAP, XIRP1, ZBTB21, ZC3H12A, ZDHHC9, ZFAND5, ZNF267, ZNF670, ZNF697
Column: pone.0260119.s002.xlsx-TNLvsTL_ROM_upDEG-List_of_Up-Regulated_DEGs_in_TL_ROM_Relative_to_TNL_after_TPM_1_5_Median_Fold_Filtering

Genes (366): ABL2, ACKR1, ACKR2, ACSL1, ACSL4, ADAM8, ADAMTS4, ADAMTS9, ADGRE1, ADGRE2, ADM, AEN, ANGPTL4, ANKRD1, ANPEP, APOBEC3A, APOBR, AQP9, AREG, ARID5A, ARID5B, ARL4C, ASRGL1, B4GALT1, BAMBI, BATF, BATF3, BCL2A1, BCL3, BMP2, C11orf96, C19orf38, C1orf162, C5AR1, C6orf132, CASP4, CASS4, CCDC71L, CCL11, CCL2, CCL23, CCL7, CCN4, CCNA1, CCR1, CCRL2, CD274, CD300A, CD300C, CD300E, CD300LB, CD300LF, CD44, CD93, CDCP1, CEACAM3, CEBPB, CEBPD, CEMIP2, CHSY1, CISH, CLCF1, CLEC4E, CLEC5A, CLEC7A, COXFA4L3, CPEB4, CREM, CRY1, CSF3, CSRNP1, CSRP2, CSTA, CTSL, CXCL1, CXCL16, CXCL2, CXCL3, CXCL5, CXCL8, CYTIP, DCUN1D3, DDX21, DIO2, DLC1, DNAJA4, DSE, DUSP14, DUSP2, DUSP5, ELL, ELL2, ENC1, ETS2, F2RL3, F3, FAM124A, FAM20C, FAM47E-STBD1, FAS, FCAR, FCGR2A, FCN1, FGR, FJX1, FLVCR2, FMNL1, FNDC4, FNIP2, FOSL1, FOSL2, FPR1, FPR2, FSTL3, G0S2, GADD45A, GCA, GCH1, GFPT2, GK, GLUL, GNA15, GPR176, GPR183, GPR4, GPR84, GPRC5A, GRHL1, GTPBP4, HAS2, HAS3, HBEGF, HIF1A, HIVEP2, HIVEP3, HK2, HK3, HPSE, HRH1, HRH2, HSH2D, HSPA1B, HSPA6, HSPH1, HTRA4, ICAM1, IER3, IFI30, IL12A, IL18R1, IL1B, IL1R2, IL1RN, IL20, IL24, IL33R, IL36R, IL6, INHBA, IRAK2, ISG20, ITGAX, ITPKC, ITPRIP, JAK3, KDM6B, KLF5, KLF6, KRT34, KYNU, LACTB, LAPTM5, LCP1, LIF, LILRA2, LILRA5, LILRA6, LILRB2, LILRB3, LIMK2, LMCD1, LMNB1, LRG1, LRRC32, LYPD5, MAFF, MAP2K3, MAP3K7CL, MAP3K8, MAPK13, MCEMP1, MCL1, MEFV, METRNL, METTL1, MFSD2A, MLKL, MMP1, MNDA, MSC, MT1A, MT1M, MT1X, MT2A, MTHFD2, MXD1, MYC, MYO1G, NAMPT, NCF2, NCOA7, NEDD9, NFATC1, NFKB2, NFKBIA, NFKBIZ, NLRC4, NNMT, NOCT, NOD2, NOP16, NPC1, NPPB, NR4A3, OSCAR, OSM, PENK, PFKFB3, PHLDA1, PHLDB2, PI3, PIK3R2, PIK3R3, PIK3R5, PIM1, PIM3, PLA2G7, PLAGL2, PLAUR, PLK3, PNP, PPP1R15A, PRDM1, PTGES, PTGIR, PTPN1, PTPRE, PTX3, PUM3, RAB20, RAB27A, RASGEF1B, RASSF5, RASSF8, RBKS, RCAN1, RDH10, RELT, RFX2, RGS16, RNASE2, RND1, RND3, RNF122, RNF149, RTL3, RUBCNL, RUNX1, S100A12, S100A8, S100A9, SACK1G, SAMD4A, SAMSN1, SBNO2, SCHIP1, SDS, SELE, SELL, SERPINA1, SERPINB10, SERPINB2, SERPINB8, SERPINB9, SERPINE1, SERPINE2, SH2B2, SH3RF1, SHROOM3, SIGLEC10, SIGLEC12, SIGLEC9, SIPA1L2, SLA, SLC11A1, SLC16A10, SLC16A6, SLC19A2, SLC20A1, SLC20A2, SLC22A4, SLC25A19, SLC2A3, SLC35F2, SLC39A14, SLC43A2, SLC7A1, SLC7A5, SLCO4A1, SMAD7, SNAI1, SOCS3, SOD2, SOX4, SPHK1, SPRED3, SPRY4, SRGN, STEAP1, STK38L, STX11, SUSD6, SYN1, SYTL3, TBC1D2, TEAD4, TFPI2, TGFB2, TGIF1, THBD, THBS1, THEMIS2, TIFA, TIMP1, TLNRD1, TLR2, TMOD1, TNFAIP2, TNFAIP3, TNFRSF10D, TNFRSF11B, TNFRSF12A, TNFRSF1B, TREM1, TRIB1, UAP1, UBASH3B, UCK2, UGCG, UPP1, USP2, VCAN, VDR, VMP1, VNN2, WDR43, WNT2, WTAP, XIRP1, ZBTB21, ZC3H12A, ZDHHC9, ZFAND5, ZNF267, ZNF670, ZNF697
Column: pone.0260119.s002.xlsx-TNLvsTL_ROM_upDEG-Unnamed_10

Genes (32): ADH1B, ATP1A2, CAMKK1, CEBPA, CIART, DBP, ERCC6, FBXL22, FCER1A, FRMD7, GAS1, GDF7, HLF, KCNE3, LCNL1, NR1D2, NUDT6, OSR2, P2RX6, P2RY1, PCDH18, PER3, PLEKHH2, PPL, PPP1R3C, PRND, QPRT, RAP2C, RUNX1T1, TEF, TRIM2, ZNRF3
Column: pone.0260119.s002.xlsx-TNLvsTL_ROM_downDEG-List_of_Down-Regulated_DEGs_in_TL_ROM_Relative_to_TNL_after_TPM_1_5_Median_Fold_Filtering

Genes (33): ADH1B, ATP1A2, CAMKK1, CEBPA, CIART, CYP2B6, DBP, ERCC6, FBXL22, FCER1A, FRMD7, GAS1, GDF7, HLF, KCNE3, LCNL1, NR1D2, NUDT6, OSR2, P2RX6, P2RY1, PCDH18, PER3, PLEKHH2, PPL, PPP1R3C, PRND, QPRT, RAP2C, RUNX1T1, TEF, TRIM2, ZNRF3
Column: pone.0260119.s002.xlsx-TNLvsTL_ROM_downDEG-Unnamed_10

Paper: PMC8604334
